Paper: PMC10916001
Source: Rummagene, which extracts columns of genes from supplementary tables. Genes are given as human symbols even where the study used another organism, and not in the table's order.

Column: Table9.xls-Sheet2-Gene_knownGene_11; Table9.xls-Sheet2-Gene_ensGene_15
Genes (15): CACNA1H, CACNA1I, CACNA1B, SCN10A, SCN5A, TPCN2, CACNA1F, SCN9A, CACNA1C, SCN1A, CACNA2D4, SCN7A, CATSPER1, SCN4A, SCN11A
